Gene lists read by software from the paper's tables and supplementary files (Rummagene). Names were converted to human gene symbols, whatever the organism studied; row order is not kept.

Genes (1432): FAM50A ZSCAN12 RCHY1 HNRNPR DEK ARIH1 TAB3 RNF166 THAP7 CCDC112 HSPA9 TMEM131 KCTD17 BAZ2A A1CF WAPL LRRN4CL CCS SLC25A28 ETFDH DCAF10 G3BP2 SCO1 CAPZA2 SART3 EDEM3 PLCB1 MYO9B PHF8 PTPRJ EML5 IPO8 COX7A1 BCL7C KLHDC3 ROCK2 NHLRC4 ANO6 AFTPH PIKFYVE NFATC3 GRSF1 TAF9B COBL ETF1 EXOC5 ESS2 METAP2 AZIN1 HEATR5A PHETA2 COPB2 WDFY1 CLTC LRBA AGFG1 YIPF6 CPSF2 CCM2 IDE DDX23 NAGK SGPP1 ZHX1 PURA TRIM33 XK NEMF PRR5 NDFIP2 APAF1 TMEM245 ARMC1 MAGI1 ACADSB LZTR1 SLC10A7 AP1G1 NBEAL1 MED21 ACTB MMGT1 EFR3A GYPC DHX15 FIP1L1 USP25 APPBP2 IBTK IQGAP2 UTP20 VPS13C XPR1 MBP RAB33A CAPRIN1 PRKDC DST ZC3H15 GMFG CAVIN3 UFL1 PPP2CB AMD1 CARMIL1 KIF16B TBC1D12 USP47 PTOV1 EPB41L5 ISY1 CCDC91 OXLD1 MYO10 KCTD8 PDZD8 FRMD3 BCL2L13 ANKRD13B JPH1 PABIR1 SCAF11 TAFA5 KLHL15 TBC1D8B TMEM64 TEX2 TREM2 ZNF362 LCAT HSDL2 RENBP PRDM10 BAZ2B UBE2J2 MED23 DSC2 APPL1 TBXA2R ARFGEF2 PPIE PTER RSBN1L PIK3CB STAU2 TBCB RAMP2 ZNF24 DNAJC6 MMUT DLD TSPAN13 TPD52 CORO7 UBR7 TGFB1I1 MAPK9 HAUS7 COG5 BTBD7 TOMM70 FBXO44 CERS6 ARHGAP26 PI4KA WTIP HOMER3 BTBD1 NUP205 TMX4 NSD1 JOSD2 MSC GNPTG RGS10 MINPP1 BRCC3 PCDHAC1 SH2B2 NT5DC1 KPNA1 TFEB MTMR14 RAD21 KIF5B MTRR LUZP1 TLCD4 PNPLA6 ZFYVE9 EGFR RO60 TRIM2 PRAF2 ZRANB1 C1QTNF1 GTF2A1 NTNG2 GSTCD ANKRD52 ANKRD17 MTREX ATOX1 MCRIP1 PHC3 EVL STRAP ZRSR2 COBLL1 ATP7A C8orf58 RAB3GAP1 ANKRD13D EHHADH ACLY ASXL2 CNN2 PRPF8 HERC3 CHST12 MAGI3 VPS4B ISLR WDR45 ZCCHC2 CEBPZ RAB3IL1 ARFGAP3 USP8 ZNF800 SMC2 PTH1R GNAI2 SYNJ1 ZNF770 SEC16A TMBIM6 WASL FARP2 CD81 EPRS1 KLHDC10 PRMT9 KIF3B POLR1B ART5 MCMDC2 MBD3 SNRNP70 FBXL4 B3GALT6 DNAJC17 XPO7 APOL6 LNX2 ARFGEF3 PARM1 TFCP2 NOMO2 RAB3IP FBXL17 POMK IQGAP1 TMEM121 AMMECR1 DMAP1 SLC67A2 ZYX CSNK1G3 CAB39 INIP CHD6 CHM PHLPP1 PEF1 PARD3 LCOR CSNK2A3 TASOR LONRF3 NRCAM NSF FTL ZNF367 RBBP9 RAD23B UBXN1 CNOT1 TCEA2 DIRAS2 ARCN1 RXYLT1 SLC25A15 CSRP2 SPTLC1 BLTP1 ZBTB17 NAA25 C16orf86 SAR1B ACOX1 NDFIP1 CCDC106 VPS13D MAPK8 ARL5A FADS3 PKP2 SLX4IP BRWD3 GLP1R ARHGAP21 FAM20C XPNPEP1 GUF1 HDHD2 IARS1 ATP9A DENND5B TNFSF12 SERF2 WASHC4 MXRA8 ROBO3 ABCD3 HSPA12B PODNL1 PRKAR1A APBA2 SPIRE1 RAPH1 ARL5B DCDC1 TJP2 TNPO1 MAP4K3 ANAPC1 PALM2AKAP2 SOX18 CAND1 NAF1 EHF SLC30A5 PPM1M GBF1 CD2AP EXD2 TASOR2 CNPY4 KTN1 PLS1 ZFR SEC23B ADPRS CUL5 SETX ZNF691 EMILIN1 SRBD1 TBK1 CUL3 ATMIN LONP2 PTCRA XRN2 NLK LSM10 SGMS2 IFITM2 EAF1 STX4 TMPPE ZBTB33 PLEKHF1 ZNF609 KIF21A GLUD2 C3orf62 GOSR1 SLAIN2 RNF111 RIC8B SELENOM MPHOSPH9 EIF4G2 FRS2 SMG1 SYT13 PJA2 LAMP2 TMSB4X C1orf216 GPHN BRI3BP HIPK1 ITCH SRPK2 TM7SF3 GOLGA5 GNL3L DNAJC3 TMED2 OPHN1 HLX SSX2IP CDH1 CLCN3 CREB1 EEA1 SUZ12 ANKIB1 PRKRIP1 MTHFD2 MED14 ARID5A GFPT1 VPS54 SEC22B OXT MTMR6 RAB4B ATF2 TCAF1 C1orf54 TSPAN4 PRKAR2A MAP3K5 SLC35A3 PPP2R1B SNRK UBXN2B VKORC1L1 SMC4 RHOG SCFD1 SRFBP1 GIGYF2 GATC CMIP MFAP3 NFAT5 SVBP GPR180 PPP1R9A LNPK YEATS4 PRPF31 STAU1 TNFRSF4 ICE2 ERLIN2 ZNF580 JMJD1C RBM18 SBF2 ESF1 LARP4 CANX THBS3 PLEKHB2 MIA3 ZNF81 PPM1F CHD9 AP2S1 ARL1 MAP1LC3A CRKL KIF2A ARID2 DLG1 LMAN1 PCGF5 SHOC2 ACBD5 USP42 NTN4 TWF2 POLK MIER3 MYL5 NKD2 LSP1 MTFR1 FHL3 SMC5 MCMBP KMT5B ZNF805 PIK3R4 FBXO11 SENP1 CHST14 IL17D STXBP1 TBC1D14 ALKBH6 CRYBG3 SDAD1 TRAPPC1 MCTS2 GCOM1 RASL10A TMED8 KAT6B THAP3 PDIA6 TC2N TOX3 KAT6A STAG2 ABHD17B PDLIM2 PLA2G12A MPV17 ZNF358 CPEB2 SPI1 RBM41 TAX1BP1 DOK1 MIPOL1 AEBP1 SLK RFWD3 SMARCA5 NCOA2 PDHX BTBD3 BGN HSD17B12 MED1 RANGRF CAPZB PUM2 SPTY2D1 SEC24A GSPT1 CDPF1 USF3 MIIP USP38 AGXT2 COLQ INTS7 NBL1 LRRC8B ATG16L2 DYNC1H1 GALNT3 ZNF618 IMPA1 FGD4 ANO5 ATP5F1B M6PR COPB1 MON2 PRP4K AARS1 SMAP1 TSPYL1 SUDS3 NCOA6 NUP58 SMAD5 TRAPPC3 DGKE ZFP91 STT3B GORASP2 ARAP2 BIRC6 USP37 PRRC1 ARHGEF1 EIF4B RANBP2 SSBP4 CCDC88B TMTC2 TFAM RBM47 INO80B RBAK B3GALNT2 C11orf68 GC SIPA1 SMIM29 TERF1 ITPRID2 CYB5D1 GOT1 TMEM91 NME3 AHCYL2 PLEKHO1 LIN37 ZBTB20 RGCC KIAA1549 LSM12 NAA35 UBL3 C5orf22 LPCAT3 MAP3K2 NFKBID ZC3H7A UEVLD ARRDC4 PRSS36 KRIT1 FLT3LG NCBP1 CCDC117 MIGA1 PTPN11 GPRASP3 GNPNAT1 FAM91A1 DOP1A OTUD4 BPNT2 RSF1 TMF1 ARHGAP5 CDK12 SCARF2 ANXA2R BRPF3 BAZ1A TIMELESS PPID RGS19 CHMP3 VAPB THUMPD3 ASB8 AKAP9 SEC62 HTRA1 TVP23B CROCC GAPVD1 ATP13A3 TRIP12 RINT1 IPPK NAA30 TRIM44 C2orf69 KAT2B RAD50 ZNF619 RASSF6 FKTN KIF1B BAG5 PRRC2C KIAA0586 BDP1 WDR7 MAP7 BBX BCLAF1 EIF5 ZNF41 RPAP3 RFC1 FRRS1 CCDC102A CLEC11A ZMYM6 FZD5 ATF6 TXNDC16 HIPK2 RASEF MFAP2 ARFGEF1 ARHGEF12 DGCR6L EPS8 ALDH9A1 TCEA1 PHF2 ALG10 RBBP5 ATG2B SLC39A9 CENATAC PLAC9 POLR3B ALMS1 SMAD1 UPRT AKT1S1 COG1 FAM89B SNX21 TMEM38B KLHDC8B SLC35F5 FITM2 SGMS1 SCAMP1 CPT1A SPEN KLHL8 AFDN YTHDF3 ATP6V1F FER WDFY3 ITFG1 CEP41 RNF175 VCF1 REST HSPBAP1 AMDHD2 RFK TMED7 UPF2 ERLIN1 HECTD1 SRXN1 PCDHAC2 PPP2R3B NUP160 PPIP5K2 KLHL11 TENT4B HMG20A CCSER1 ARRDC5 PRKCA ODR4 CDC14B TGOLN2 SCT ACBD3 NCOA4 NFXL1 NRIP1 POM121 NHLRC2 NCOA1 CRK CBX5 PGM3 CHRNA10 UBQLN1 CDC5L NAA15 KCNJ3 GRHL2 P3H3 OCRL DDX21 TMED10 COG6 SOCS6 SPTBN1 PDSS2 PROCA1 MSANTD4 CCDC28B ATRN SEL1L3 BATF3 YPEL3 SOCS4 ELF1 FAAP20 YES1 EP300 LNX1 SUCO PUS7L FNDC10 FUBP3 GABRB3 PAPOLA MYRIP RDH12 CRYGN HLTF USP16 SRPK1 EIF2AK3 ZMYND11 EVA1B PTBP3 PURB HCFC1R1 DCTN4 PALM BLTP3A LGALS1 SON CRACD TMEM33 CLOCK STRN3 CERT1 TRNAU1AP APC COMMD10 TRMT112 FBXW11 PPP1R15B P3H1 STMN3 RC3H2 CDC50B UBE3C PHKG2 PCM1 HCST TRAPPC10 METTL15 UBR1 PPP2R5E CTR9 PTAR1 PRELID3B PCLO CTCF CCDC186 WDR36 LTN1 GFM1 ASCC3 PPM1D RIF1 RTL8C CNOT4 SLC39A13 ARID4B YME1L1 SEC23IP PDXDC1 MAPK1 PPM1A HUWE1 IFFO1 RNF41 STAG1 YLPM1 KIF20B SLC17A3 UBR2 ANKS3 LRRC58 FBXW8 KIAA1671 PTP4A1 TM9SF2 TMEM204 NCR3LG1 NFATC4 TSR1 VTA1 RAPGEF2 COX4I2 WAC SMARCC2 PLEKHA1 SCAPER TXNRD1 AFF4 THOC2 ANKEF1 XIAP ZNF724 POLA1 SLC25A5 DCLRE1A TRAPPC11 FICD DMXL1 TMPO CCR10 KIAA1191 SLC39A14 L2HGDH NBN SCLT1 SLTM RIN3 ARF3 ATP2B1 PTGR3 MCM9 CEP350 MIOS CPEB4 CARD9 CLPX PTPRK AEBP2 RBM12 SGSM1 SPAST CSNK1G1 ANKFY1 DUSP4 PARVG USP9X DIP2B VIRMA SLC7A1 STXBP3 UBE3A MTM1 SPOPL TAF2 ELAPOR1 IREB2 LCORL TENT5A CDC73 CXXC4 LARP1B ISOC1 GZF1 ZNF322 LMBR1 RAB6D CCDC92 CLDN12 ZNF575 MBTPS2 ARMH1 PALS1 CMTR2 HNF1A CSNK1A1 SRGAP1 LUC7L DNAJC22 ATRX EIF3A DSP HOOK1 LATS1 GTF2H3 PANK3 AFF1 SETD2 USP32 UBR3 MAGT1 ABCE1 RP2 ATXN7L3B TRIP11 ADGRV1 CCDC149 RLIM SPAG9 RAB3B FAM199X INVS SMC3 MYL4 C1QTNF6 NEDD1 HSPB2 ASIP MCTP2 PPM1H SMARCC1 HACD2 ATE1 SBNO1 ZNF148 PTPN3 GMCL1 GLYR1 SRP72 SHPRH USP34 SCARB2 DNAJB14 API5 VENTX AHCYL1 CYBC1 NNMT RALGAPA1 RBM27 PDE12 AIP COL6A2 DPP8 KMT2C BABAM1 CASTOR1 MSI2 NUP98 LYL1 PIGM TMEM181 SHTN1 OSBP SLC2A13 ZBTB11 ZNF688 KDM3B LTC4S TMEM209 ZNF782 TOP1 EML3 KRR1 RPRD2 DACH1 KLHL28 PBRM1 MBNL3 TMX1 COMMD6 FBXO3 SLC11A2 CCNK EMSY NCF4 GOLGA4 ACADM ATP8B1 TOP2B RALGAPB PRR14L GTF2I BTRC ZC3H14 RSPRY1 UMAD1 U2AF1L4 NAA60 TTC33 AQR SEC24C DNAJC21 STX17 G2E3 WDR44 KIAA0930 TAOK1 G3BP1 RAP1GAP2 AVL9 PLEKHA8 GAS2 ADNP2 AP3M1 LAMTOR4 VWA8 LGR4 MOB1B IGFLR1 MCCC2 MMP23B HYCC2 EGLN1 NCKAP5L PRLR NUDCD1 HACD3 ABCB10 TFPT MAN2A1 MMP11 ZBED6 DCP1A RRM2B B3GAT3 KCNN1 MARVELD2 CKAP5 FRK PLEKHM3 EIF4E HNRNPK CS OPA1 ATP11B TWIST1 NARS1 ME1 PCOLCE RAB14 CTNND1 ALS2 ATG4A NUP153 NAPEPLD CD46 AP5M1 MYO5B ITGA6 GTF3C4 NOP9 ITGB1BP1 KIAA1958 PDS5A SAMD14 USP7 TMEM138 NCKAP5 INKA1 KMT2D SOS2 MAP3K6 SEC24D RFFL TMEM184C ZNF428 ERCC4 AEN MPP7 ZNF510 VPS41 MOB2 EXOC6 BAZ1B FAM133B USP12 ATAD1 NAALADL1 NF1 SNX4 EIF5B UBE2W RCN3 SCAF8 PCDHGB3 ANKRD35 GALNT7 ALG10B STAM2 PM20D2 TLK1 GPD2 MIS18BP1 CASP7 ACSL3 PIAS1 ERAP1 RAPGEF5 FRYL PRDX3 ESRP1 FAM169A FUBP1 MAPK6 CYCS CCNC SENP6 TAF1 TRUB1 GMFB CNOT6 STXBP5 TSLIG1 ALG11 MIA2 ZDHHC19 NTAN1 N4BP2 RDH11 MATK CRY1 PCSK1 FAM120B XPOT IPO7 TMEM106B NNT PLPP7 HEATR5B GNAI1 VEGFB PHF6 SYNJ2BP LEMD3 KICS2 ARHGAP18 ANK3 SYNCRIP DENND4C DSG2 ZNF664 CFAP97 UBE2G1 MANEA MED13L ZNF384 GSK3B CCAR1 NEDD4L GFM2 ERMN CCNT1 UCHL5 MAPK11 WDR86 SPG7 ZNF462 IL11RA BOD1L1 TOGARAM1 NUS1 ERCC6L2 GPX1 LIN54 RAVER2 FAM135A DNAJB9 CASD1 APOOL ASH1L CDC40 DHX9 RNF6 ACCS OTUD5 GPATCH3 KIAA0232 ARFRP1 ZXDA TBC1D17 SPRED2 HNF4G NLGN1 PIGN ARMC5 PRPF40A TMEM240 AP1M1 TM9SF3 SNX13 TWF1 RPRD1A LRP6 AKAP11 PDZK1 CPSF6 ARL2 PIK3C2A SYDE1 QSER1 GDPD1 SCYL2 MTCL1 SLC31A1 ZNF775 RPS6KA3 TAOK3 SPOCK3 UROD HSD17B4 UTP23 AHCTF1 GCC2 FANCM CPNE3 INAFM1 DTWD2 ARMCX3 BPTF MED13 CARNMT1 DICER1 CPNE8 ATF1 PDP2 WRN SYT9 AP3B1 NDUFS1 RAB10 PHKB PPIG NIPBL PIK3R2 PNPO SPATS2 LOXL1 CMTM3 PANK1 RMI1 ZBTB38 ARHGAP12 TAMALIN LMBRD2 SACM1L RALGAPA2 GAS6 TNFRSF11A DENND4A CZIB DYNC1LI2 CPD BZW1 USP1 TNKS2 PPP4R3B HSPA4L LYSMD3 HYOU1 PHF11 NUDT21 STIM2 CAPN7 KIDINS220 TCF7L1 PGGT1B ARPC4 ECPAS MATCAP2 SACK1B MED26 LMBRD1 UHMK1 CRYGS IDH3A YTHDC2 STX1B CHD8 AZIN2 CYP51A1 GOLGB1 SLC30A9 FHIP1A PIP4K2C TSTD2 BCOR RABL3 PRR14 NIPA2 C1orf50 ATXN1L DDX46 CHUK SEC63 GPX4 DNAJC10 MTDH UGGT1 SELENOI CPEB3 CIPC DHX29 RNF169 TBC1D30 MAP7D1 TSPAN12 TP53I13 PUM1 FAN1 FNDC3A COG3 SLC25A46 MRPL19 UTP14C SLC30A6 USO1 LYPLA1 EYS ARMCX5-GPRASP2 AGPS HAUS8 SKIC3 MKLN1 TDG GPAT3 CPNE2 ZNF507 CLIP1 SDE2 DNAJC14 ATP2A2 UBXN4 NCKAP1 ATP6V1A TARS1 SLC22A5 BRD10 GXYLT1 UBR5 LARP1 NEK4 EGLN2 STRN B3GALT2 NECAP1 CACNA1D SRP54 PDLIM7 DCAF1 NIPAL1 USP30 PREPL PHKA1 EFEMP2 SLC38A1 HSPA4 TMSB10 SEC24B RAB3GAP2 ZNF620 UBE4A MFSD6 HELZ TREML1 RAB21 CAVIN1 TGFBRAP1 ZBTB41 TRIQK CCDC61 PHF3 PPFIA1 TRIR SYCE1L MEGF9 FBXO38
Column: CAM4-8-6487-s005.xlsx-Table_S1-Unnamed_1
Caption: which included 449 negative co‐expression genes and 1191 positive co‐expression genes (Figure 10, Table **S2**)  Click here for additional data file

Paper: PMC6826000
